Paper: PMC3562715
Gene lists read by software from the paper's tables and supplementary files (Rummagene). Names were converted to human gene symbols, whatever the organism studied; row order is not kept.

Column: v1.xml-Table_1-GCB-DLBCL
Genes (13): SOCS1, MYC, REL, EZH2, JAK2, PIK3CA, MEF2B, BCL2, PTEN, TNFAIP3, MYD88, BCL6, CARD11
